Paper: PMC12674598
Source: Rummagene, which extracts columns of genes from supplementary tables. Genes are given as human symbols even where the study used another organism, and not in the table's order.

Column: Table3.xlsx-siSHMT2_vs_NC_DEG_final-Unnamed_0
Genes (138): AASS ACD ACER3 AMER1 AP4B1 APEX2 ARHGEF19 ARMCX6 ASTE1 ATP5MJ BICRA BST2 C19orf25 CCDC186 CCHCR1 CD99 CFAP298 CFHR4 CHEK2 CLP1 COG7 CPB2 CRKL CRPPA CUTC D2HGDH DCXR DDX10 DENND1A DENND2B DNAL1 DPYSL2 DUSP10 EFNB2 EIF3M F2RL3 FAHD2A FAM120AOS FBF1 FDX2 FGD4 FILIP1 FOXC1 GCOM1 GET1 GINS3 GMFB GPR153 H2BC17 HOOK3 HPCA HSCB IKBIP INTU IQGAP3 ITPKB ITPKC IVD KATNAL2 KCNE2 KCNG1 KCTD20 KPTN LANCL1 LETM2 LOC124904542 LRRCC1 LYN MAP3K14 MAPK3 MGAT3 MYO15A MYPOP NBPF20 NDUFA9 NECAP2 NLRC4 NOS1AP NR4A1 OSER1 PAQR9 PDZD8 PEPD PEX16 PGGT1B PGM2 PHETA2 PIGP PLEKHG1 PLEKHG6 PLOD1 PLXDC2 PRR15 PSMB10 RAB32 RAB3B RAET1E RAPH1 RBM48 RESF1 RFT1 RTTN SCX SEPTIN6 SGSM3 SHMT2 SIRAL2 SLC30A2 SLFN12 SMIM29 SREK1IP1 SSBP4 SSC4D STARD5 STOML1 TATDN3 TBC1D15 TBCE TENT2 TM4SF20 TMC1 TMEM161A TMT1A TSHZ1 UCP2 VMA12 WASHC2A WDR25 WIPF2 ZC2HC1C ZDHHC1 ZFP82 ZHX2 ZMYM6 ZNF124 ZNF264 ZNF486 ZNF584

Column: Table4.xlsx-A3SS-GeneID; Table4.xlsx-A3SS-geneSymbol
Genes (124): ABHD11 ALKBH6 ALKBH8 ATG16L2 AZI2 BAG6 C21orf58 C2CD3 C2CD5 C4orf36 CAPRIN2 CARS1 CCDC142 CCDC191 CCDC24 CDH16 CDK10 CDK11A CERS4 CHURC1 CPAMD8 CSNK1A1 CTDSP2 CUL7 D2HGDH DDX11 DDX41 DEPDC5 DIS3L DNHD1 DPAGT1 DVL2 DZANK1 EIF4G3 ELP4 EME1 FAM135A FBXW9 FCF1 FCHSD2 FIP1L1 FKTN FYN GMPPB GRAMD1C IDE INO80E INPP5E IRF3 ISG20 LRP8 LSM14B MAN2A2 MAP2 MARK2 MED13L MED6 MIER1 NAMPT NAT9 NDUFAF5 NDUFS2 OAS1 OAS3 OFD1 PAAF1 PCYT2 PDCD11 PKD1 PLA2G15 PLA2G6 PMS2 POLM POMT1 PORCN POU6F1 PYCR1 RACGAP1 RAET1G REX1BD RGL3 RIPOR2 RNF31 RUSC1 SBNO1 SCYL1 SEC23IP SIRT2 SLC25A45 SLC2A8 SLC47A2 SMYD5 SORBS3 ST3GAL4 STOML1 TAF1 TAF1C THBS3 TMEM134 TMEM161B TNFRSF1A TNK1 TOMM40 TPGS2 TRIP12 TRIQK TYK2 UBXN11 UFSP2 VDAC1 WARS2 WDR90 XPO1 ZC3H12A ZCWPW1 ZDHHC6 ZNF18 ZNF346 ZNF468 ZNF518A ZNF76 ZNF83 ZNF875 ZSCAN9

Column: Table4.xlsx-A5SS-GeneID
Genes (71): ADD1 ALDH18A1 ANO9 ANXA2 ATG16L1 ATG4D BIRC6 BSCL2 CD40 CDK11B CLCN5 CPEB2 DIS3L2 ECSIT EIF3CL FAM184A FERMT1 GATD1 GMPR2 GON4L GORASP1 HACL2 HDAC10 HM13 HNRNPA2B1 HUS1 HUWE1 ISYNA1 MAGEA10 MAN2A2 MIA2 MIB2 MIER1 MPI MSTO1 MTERF4 NALCN NDFIP2 NKAPD1 NME6 NPEPPS NUB1 NXPE3 P4HB PCNX4 PDLIM2 PNPLA6 PRMT7 PSEN1 RAD51AP1 RPE SEC14L1 SGCE SLC25A22 SLC50A1 ST3GAL3 TGFBR3 TMCO6 TMEM134 TMEM216 TUBGCP6 USP4 WASHC1 ZFYVE27 ZNF148 ZNF341 ZNF384 ZNF544 ZNF566 ZNF7 ZNF827

Column: Table4.xlsx-A5SS-geneSymbol
Genes (72): ADD1 ALDH18A1 ANO9 ANXA2 ATG16L1 ATG4D BIRC6 BSCL2 CD40 CDK11B CLCN5 CPEB2 DIS3L2 ECSIT EIF3CL FAM184A FERMT1 GATD1 GMPR2 GON4L GORASP1 HACL2 HDAC10 HM13 HNRNPA2B1 HUS1 HUWE1 ISYNA1 MAGEA10 MAN2A2 MIA2 MIB2 MIER1 MPI MSTO1 MTERF4 NALCN NDFIP2 NKAPD1 NME6 NPEPL1 NPEPPS NUB1 NXPE3 P4HB PCNX4 PDLIM2 PNPLA6 PRMT7 PSEN1 RAD51AP1 RPE SEC14L1 SGCE SLC25A22 SLC50A1 ST3GAL3 TGFBR3 TMCO6 TMEM134 TMEM216 TUBGCP6 USP4 WASHC1 ZFYVE27 ZNF148 ZNF341 ZNF384 ZNF544 ZNF566 ZNF7 ZNF827

Column: Table4.xlsx-MXE-GeneID; Table4.xlsx-MXE-geneSymbol
Genes (55): ANKRD13C ARPP19 ATE1 C11orf65 CLCN2 CLEC7A COL12A1 CRCP CSNK1G2 CYRIB DHCR24 DMKN DPY19L4 EEA1 EPB41 FANCD2 FGD4 FRMD8 FUBP3 GPD2 GRIPAP1 GSDMB IL11RA KIF13A KIF9 KMT2C KRAS LSM14B MAPK10 MFF MFSD8 NDUFAF6 NUMB PGAP2 PHF20 PICALM PLEKHA6 POC1B PTCD2 RSRC2 SKP1 SPAST TBC1D12 TCF7L2 TLE4 TOMM40L TTC13 TUBE1 UBA7 UBE2Q2 WASHC2C XPNPEP3 ZNF346 ZNF415 ZNG1F

Column: Table4.xlsx-RI-GeneID; Table4.xlsx-RI-geneSymbol
Genes (164): ABHD11 AMT ANKS3 AP1G1 ARHGEF40 ATAT1 ATF3 ATG16L2 ATG4D ATOSB ATP5MC1 ATXN2L BBS1 BIRC5 BMAL1 BRD9 BRF1 BTN3A1 C5 CASKIN2 CBS CCDC125 CCDC28B CCDC88A CCNK CDH16 CEP97 CLCC1 CLCN2 CLN3 COMMD4 CRELD1 CTC1 CUL2 CYTH2 DCUN1D4 DCXR DDX20 DENND5A DKC1 DMPK DNAH5 DNHD1 DNM1 DNM1L DPAGT1 DUS3L DUS4L-BCAP29 EFCAB7 ELMOD3 EXOSC2 FANCA FANCL FANCM FAR2 FASTK FBXL6 FCSK FIG4 FIP1L1 FLAD1 GABARAPL1 GBP1 GCDH GLYR1 GMPPB GORAB GORASP1 GRIPAP1 HARS2 HGS HNRNPA2B1 HNRNPH1 HSD17B10 HSF4 IFT172 IL11RA IRAK1 IRF9 KANK1 LRRC57 MAGED1 MAMDC4 MAN2A2 MAP3K12 MCMDC2 MECR MED25 MFN2 MIIP MINK1 MSL3 MST1 MT1X MUS81 MYO9B NAT9 NCAPD3 NGDN NLRP1 NPAS2 NPEPPS NR2C2 NUCLEOLIN OFD1 OS9 OSGEP P3H1 PDHB PHGDH POLM POMT1 PPM1M PRMT7 PRPF40B RAB7B RAD52 RBM45 REX1BD RGL2 RGL3 RNF123 RNF31 RPS2 RPS6KL1 RPS9 RSRC2 RUSC1 SAMD9L SEC14L2 SERAC1 SETD5 SIGMAR1 SKIC3 SLC47A2 SLC66A1 SMARCB1 SMTN STAMBP STAT6 STUB1 SULT1A2 SYNM TAF1 TAF1C TAFAZZIN TCAIM TCEA2 TECR TFR2 TFRC TMEM107 TMEM191B TMEM67 TMUB2 TNK1 TOPBP1 TPM1 TPP1 TRAPPC6B UCKL1 VEPH1 WDR62 ZNF789

Column: Table4.xlsx-SE-GeneID; Table4.xlsx-SE-geneSymbol
Genes (600): AARS2 AASDH ABCD4 ABHD11 ACER3 ACOX3 ACSL1 ADAM15 ADGRF4 ADGRG1 AGAP3 AGAP4 AGAP6 AGO3 AGPAT5 AHI1 AIM2 ALDH3A2 ALDH4A1 ALS2 ANAPC10 ANKAR ANKRD13A ANKRD26 ANKRD28 ANKRD36 ANXA2 APEX1 APOL3 ARAP2 AREL1 ARHGEF10L ARHGEF28 ARL17A ARMC8 ARMH3 ARNT ARPP19 ARSK ATAD5 ATAT1 ATE1 ATF7IP2 ATG9A ATP2A1 ATP7B ATP9B ATPAF1 ATPAF2 ATXN2 AVL9 B4GALT4 BCAR3 BCAT1 BCL2L2 BCS1L BDH2 BET1 BLTP1 BNIP1 BRD4 BTBD16 C19orf47 C1RL C1orf116 C1orf35 C4orf36 CADPS2 CALHM2 CALM2 CAPRIN2 CARHSP1 CARMIL1 CASK CCAR1 CCDC125 CCDC150 CCDC18 CCDC191 CCDC28B CCDC57 CCDC82 CCDC92 CCNB1IP1 CD40 CD46 CDC23 CDC25C CDC27 CDC45 CDK10 CDK7 CENPE CENPO CEP120 CEP164 CEP250 CEP290 CERS5 CFAP144 CFAP300 CHD1L CHD3 CHD8 CKLF-CMTM1 CLN3 CLOCK CLTA CNEP1R1 CNST CNTRL COL17A1 COX10 CPT2 CRCP CRELD1 CRTAP CSGALNACT1 CSGALNACT2 CSNK1G1 CTBP2 CTIF CTNNBIP1 CTNND1 CYB5B CYP20A1 CYRIB D2HGDH DAG1 DALRD3 DAP3 DCAF16 DCAF6 DCP1A DDHD1 DDHD2 DDIAS DDX55 DDX59 DDX60L DEAF1 DECR1 DENND2B DENND3 DEPDC4 DIP2A DMAP1 DMTN DMXL1 DNHD1 DNMT3A DOCK6 DOCK9 DOP1A DPAGT1 DPP8 DPY19L1 DPY19L2 DTNB DUOX1 DUS4L-BCAP29 DUSP18 DYRK1B DZANK1 ECSIT EDC3 EDEM3 EED EEF1AKMT1 EFHC1 EHMT1 EIF4G3 ELMO2 ELOC EML2 ENO1 ENOX2 ENSA EPB41 EPN3 EPS15L1 EPS8L2 ERC1 ERCC8 ERICH1 ERMARD ETV1 EVA1A EXOC6B EXOG EXOSC1 EXTL3 FAM168A FAM169A FAM241B FAM24B FAM53C FANCD2 FANCI FANCL FANCM FAR2 FBXL12 FBXO25 FERRY3 FHIP2B FKBP10 FKRP FN3KRP FOSL1 FRMD8 FUZ G2E3 GALK2 GATAD1 GATAD2A GLS GLUL GLYR1 GMPPB GNPDA2 GOLGA4 GOSR2 GRIPAP1 GSTM4 GSTO2 GTPBP10 GTPBP8 GUSB GXYLT1 HACL2 HCFC1R1 HEATR5A HEMK1 HES2 HMGN1 HNRNPA2B1 HOOK2 HSD17B6 HSDL2 IDE IFT122 IFT140 IFTAP IL15 IL4R IMMP1L INIP INPP5K INTS9 INVS IRF7 KARS1 KCNG1 KCP KIF13A KIF20A KLC1 KLHDC4 KLHL24 KNL1 KNTC1 KRAS L1CAM LCOR LDLRAD3 LIG1 LIG4 LIN52 LOXL2 LPIN1 LPP LPXN LRP8 LTBP4 LYPD6B MACROD1 MAGEA2 MAGI1 MAGI3 MAP3K6 MAPDA MAPK8 MAPKAPK5 MARCHF2 MARK1 MAVS MBD5 MBNL1 MCRIP1 MDM2 MEAF6 MEGF6 MESD METTL21A METTL26 MFSD8 MGAM MGST1 MGST2 MICAL3 MISO1 MISP MMACHC MORN3 MPI MRPS6 MTERF1 MTHFD2L MTMR11 MTSS2 MUC16 MXI1 MYPN N4BP2 NAE1 NAF1 NBEAL1 NBPF14 NBPF15 NCAPH2 NDEL1 NDUFAF6 NDUFS2 NEDD4 NEDD4L NEK3 NFKB1 NFU1 NLE1 NLRP1 NME6 NPNT NPRL3 NSRP1 NT5C NT5C2 NUBP2 NUDT22 OCIAD1 OFD1 OGFOD2 OXNAD1 P4HA2 PAOX PARP12 PBRM1 PCYT2 PDCD6 PDE8A PEX7 PGM3 PHACTR2 PHACTR4 PHC3 PHF11 PHF14 PHKA2 PIAS2 PIGB PILRB PIP5KL1 PITPNM2 PLD3 PLEKHA3 PLEKHA7 PLEKHG2 PLEKHM1 PMS2 POGK POLG2 POLK POLL POLQ POLR3F PPA2 PPFIBP1 PPIP5K1 PPM1K PPP1R12B PPP1R16A PPP2CA PRKRIP1 PRPF6 PRR14 PRUNE1 PRUNE2 PSG6 PSTK PSTPIP2 PTGR1 PTPRA RAB28 RABEPK RABGAP1 RABGAP1L RACGAP1 RAF1 RANGAP1 RAP1GAP RAP1GAP2 RAPGEF1 RAPH1 RB1CC1 RBBP7 RDM1 RECQL5 RELCH REPIN1 REPS1 REV3L RGL3 RHOD RIN1 RIN3 RNF167 RNF17 RO60 RSRC2 SAC3D1 SCFD1 SCML1 SCPEP1 SCRIB SCRN2 SEC61A2 SENP7 SERPINH1 SETD5 SH3YL1 SHKBP1 SIRT2 SIX4 SKP2 SLC25A23 SLC25A30 SLC25A33 SLC25A35 SLC25A45 SLC27A1 SLC29A1 SLC36A1 SLC37A3 SLC38A6 SLC44A5 SLC68A1 SLC8A1 SLC8B1 SLC9A8 SLMAP SMC1B SNRK SNX21 SORBS3 SPATS2L SPICE1 SPRED2 SPTLC1 SRCAP SREK1IP1 SRRM1 SRRM2 SS18 SSBP2 ST3GAL3 ST7L STAP2 STARD3 STAU1 STK25 STK3 STK38L STRBP STYK1 SUN1 SUSD1 SYNE4 SYT1 SYT12 TACC2 TADA2A TAF1C TAF8 TBC1D25 TBC1D31 TCEANC TEX9 TFPI TGFBRAP1 THADA THBS3 TIAM2 TJAP1 TJP2 TLE4 TM2D1 TM9SF4 TMBIM6 TMEM116 TMEM129 TMEM154 TMEM177 TMEM198 TMEM230 TMEM263 TMEM67 TMEM94 TMX2 TNFRSF1A TOMM40L TOP3B TPMT TRAPPC4 TRAPPC6A TRIM16 TRIM66 TRIT1 TRNAU1AP TRPC1 TSLIG1 TSPAN14 TTC1 TTC12 TTC23 TTLL4 TTLL5 TUBD1 TYSND1 UBAP2 UBE2V1 UBN1 UBXN8 UGGT1 ULK3 URGCP USP13 USP28 USP36 USP45 VCF1 VEZT VPS13A VPS29 WASF1 WASHC2C WASHC3 WDPCP WDR81 WDR90 WIPI2 XG XRN1 ZBED11 ZBTB37 ZBTB40 ZBTB41 ZBTB43 ZC3H18 ZCCHC8 ZCWPW1 ZFAND6 ZFX ZFYVE16 ZGRF1 ZHX3 ZNF185 ZNF232 ZNF257 ZNF267 ZNF283 ZNF3 ZNF300 ZNF317 ZNF329 ZNF385A ZNF410 ZNF415 ZNF512 ZNF514 ZNF559-ZNF177 ZNF562 ZNF568 ZNF584 ZNF595 ZNF600 ZNF615 ZNF619 ZNF649 ZNF654 ZNF680 ZNF682 ZNF7 ZNF778 ZNF816 ZNF92 ZNG1F ZNRF1 ZSCAN20 ZSWIM4 ZYG11A
